Paper: PMC6543588 (part 1 of 3)
Source: Rummagene, which extracts columns of genes from supplementary tables. Genes are given as human symbols even where the study used another organism, and not in the table's order.

Column: 13148_2019_678_MOESM7_ESM.xlsx-TS6_BS-DMPs_meta-analysis-Unnamed_13
Caption: Meta-analysis identified 8281 positions (Benjamini-Hochberg adjusted P value < 0.05, Fig. 4a, Additional file **7**)  Table S6. DMPs from meta-analysis of cohorts 1 and 2 (adjusted P-Value <0.05). (XLSX 1560 kb)
Genes (2467): A4GALT AARS2 ABCA3 ABCA4 ABCC8 ABHD3 ABLIM3 ABR ABRAXAS1 ABTB3 ACAP1 ACAP3 ACKR5 ACSS3 ACTBL2 ACTC1 ACTL7B ACTR1B ACTR3C ACTRT2 ACY3 ADAM11 ADAM19 ADAMTS10 ADAMTS3 ADAMTS6 ADAMTSL1 ADAMTSL3 ADAP1 ADARB2 ADCK5 ADCY1 ADCY4 ADCY5 ADCY8 ADCY9 ADCYAP1 ADGB ADGRD1 ADGRL3 ADIPOQ ADM ADM2 ADSS1 AFF1 AFG1L AFG3L2 AGAP2 AGBL1 AGBL4 AGPAT4 AGPAT5 AHNAK AHNAK2 AHR AIF1L AIG1 AIM2 AIRIM AK7 AKAP7 AKAP8L AKNA AKT2 ALB ALCAM ALDH1L1 ALDH6A1 ALDOB ALG14 ALK ALKBH3 ALOX12 ALOX5 ALPK2 ALX3 AMIGO1 AMOTL1 AMZ1 ANAPC1 ANAPC4 ANKAR ANKRD11 ANKRD13A ANKRD24 ANKRD29 ANKRD34A ANKRD42 ANKRD9 ANKS1A ANLN ANO2 ANO9 ANP32A ANP32B ANTXR1 ANXA4 AOPEP AP1S3 AP3B2 APMAP APOA1 APOBR APOH APPL1 AQP1 ARAP1 ARAP3 ARFGEF1 ARFGEF3 ARG2 ARGFX ARHGAP1 ARHGAP10 ARHGAP12 ARHGAP18 ARHGAP20 ARHGAP22 ARHGAP31 ARHGAP44 ARHGEF10 ARHGEF10L ARHGEF12 ARHGEF16 ARHGEF17 ARID3A ARID3B ARID5B ARIH2 ARL1 ARL11 ARL8B ARMC2 ARPC1B ARPP21 ARRDC5 ARSI ARSJ ARSK ART1 ASAP1 ASB18 ASCC3 ASCL1 ASCL2 ASIC2 ASPM ASPSCR1 ASXL2 ATAD3B ATCAY ATF6 ATF7IP ATG2A ATOX1 ATP4B ATP5MC2 ATP5MK ATP8A2 ATPSCKMT ATXN7L1 AVP AXIN2 AZGP1 B3GALNT2 B3GNT6 B4GALNT3 B4GALNT4 BAHCC1 BAIAP2L1 BAIAP3 BAMBI BARD1 BASP1 BAZ1B BBS1 BBS10 BCAR3 BCAT1 BCDIN3D BCL2L10 BDKRB1 BEAN1 BECN1 BEND6 BEND7 BFAR BGLAP BHLHE22 BHLHE23 BIN3 BLK BLM BMAL2 BMERB1 BMP7 BMPER BMPR1A BMPR1B BNIP3 BOC BOK BPIFB4 BRD3 BRDT BRF1 BRI3BP BRSK2 BSPH1 BTBD7 BTNL2 BUB1B C10orf120 C10orf67 C10orf90 C11orf16 C11orf52 C11orf87 C12orf57 C14orf132 C16orf54 C16orf78 C19orf25 C1QB C1QL1 C1QL2 C1QTNF8 C1R C1orf162 C1orf174 C1orf21 C20orf202 C3 C3orf52 C4orf51 C5orf58 C6orf118 C6orf163 C7 C7orf57 C9orf50 CA6 CABCOCO1 CACHD1 CACNA2D1 CACNG2 CACNG4 CALCB CALCOCO2 CALHM3 CALM3 CALML6 CAMK1 CAMK4 CAMTA1 CAND1 CAP2 CAPN12 CAPN13 CAPN15 CAPN8 CARD10 CARD11 CARMIL1 CARS2 CASD1 CASKIN1 CATSPER4 CAVIN1 CBFA2T3 CBL CBLN1 CBR3 CBS CBX2 CBX8 CC2D1A CCDC102A CCDC106 CCDC12 CCDC124 CCDC13 CCDC146 CCDC152 CCDC167 CCDC17 CCDC184 CCDC28A CCDC40 CCDC47 CCDC57 CCDC88C CCDC91 CCDC92 CCER1 CCKAR CCL16 CCL2 CCL24 CCN1 CCND1 CCNF CCNL1 CCNO CCR7 CCSER2 CCT4 CD160 CD177 CD180 CD300LB CD38 CD81 CD8A CDA CDC34 CDC42BPB CDC42EP1 CDC42EP2 CDC42EP3 CDC5L CDC6 CDH13 CDH20 CDH4 CDH5 CDH8 CDHR1 CDIN1 CDIP1 CDK4 CDK5R1 CDKL1 CDON CDR2 CEACAM3 CEACAM8 CEL CELA1 CELA2A CELF2 CELF6 CELSR1 CEMIP CENATAC CENPH CEP104 CEP192 CEP20 CEP295 CEP68 CEP70 CEP72 CEP97 CERK CETP CFAP100 CFAP107 CFAP251 CFAP410 CFAP46 CFAP58 CFAP65 CFAP70 CFAP90 CFL1 CFTR CGNL1 CHAT CHCHD5 CHD5 CHI3L1 CHL1 CHN2 CHRM1 CHRNA6 CHRNA9 CHST1 CHST13 CHST15 CHST3 CHST6 CIAO3 CIITA CILP CIMIP2C CLCN6 CLDN1 CLDN14 CLDN16 CLDN25 CLEC11A CLEC2L CLIC4 CLK4 CLNK CLPS CLPTM1L CLSTN2 CLU CLUL1 CLVS1 CMA1 CMBL CMC1 CMPK2 CMTM8 CMTR1 CNDP1 CNDP2 CNIH2 CNKSR3 CNN1 CNP CNPY1 CNPY4 CNTLN CNTNAP1 CNTNAP2 CNTNAP5 COA7 COBL COBLL1 COL15A1 COL16A1 COL18A1 COL1A1 COL1A2 COL21A1 COL22A1 COL23A1 COL4A1 COL4A2 COL6A1 COL7A1 COL9A3 COPS4 COPS7B COX16 COX19 CPAP CPE CPEB1 CPEB3 CPLX1 CPLX2 CPNE2 CPNE3 CPNE5 CPNE6 CPNE9 CPQ CPSF3 CPXM2 CRACDL CRADD CRB2 CREB3L1 CREB3L2 CRH CRIM1 CRISPLD2 CRKL CRNN CROCC CRTAC1 CRYBA4 CRYBG3 CRYGA CRYGC CRYL1 CSDC2 CSF2RB CSNK2B CSPG4 CSPG5 CSRNP1 CST6 CTDSP2 CTHRC1 CTNNA1 CTR9 CTTNBP2 CUEDC1 CUL2 CWF19L2 CXCR1 CYB5R1 CYB5R3 CYBA CYC1 CYFIP1 CYGB CYP1B1 CYP26B1 CYP26C1 CYP2B6 CYP2F1 CYP46A1 CYP4F3 CYP4F8 CYP7B1 CYP8B1 CYTH3 CYTH4 DAAM2 DAB1 DAB2IP DAPK2 DAPK3 DAPP1 DAW1 DAZL DBH DBX2 DCAF4L2 DCAF7 DCHS1 DCLK3 DCTN6 DCUN1D2 DCUN1D5 DDAH1 DDB2 DDTL DDX59 DDX60 DEFA5 DEFA6 DEMA1 DENND1C DENND2B DENND3 DERA DESI2 DEUP1 DGKZ DHFR2 DHRS3 DHRS7B DHX15 DHX35 DHX37 DHX58 DHX9 DIP2C DIPK1A DIRAS1 DIS3L2 DISP2 DISP3 DIXDC1 DLC1 DLG5 DLGAP2 DLK1 DLL1 DMRTA2 DMRTB1 DMXL1 DNA2 DNAAF5 DNAH1 DNAH10 DNAH17 DNAH2 DNAH5 DNAH6 DNAJB6 DNAJB8 DNAJC27 DNAJC5B DNAJC6 DNLZ DNMBP DOCK1 DOCK2 DOCK4 DOCK5 DOCK6 DOK2 DOK4 DOK5 DOP1B DOT1L DPEP2 DPH1 DPP4 DPP6 DPP9 DPPA3 DPT DPY19L1 DPYSL3 DRAXIN DRC5 DRC7 DRD1 DRD4 DSCAM DSCAML1 DTX1 DTX4 DUSP14 DUSP16 DUSP2 DUSP29 DUSP3 DUXA DYM DYNC1H1 DYNC2I1 DYNLRB1 DYNLRB2 EBF1 EBF2 EBF3 ECSCR EDAR EDEM3 EDIL3 EEFSEC EEPD1 EFCAB12 EFCC1 EFHC1 EFHD1 EFHD2 EFNA3 EFNA5 EFR3B EGF EGLN1 EHD1 EHD2 EHD3 EHF EIF2AK4 EIF3E EIF4G3 EIPR1 ELAVL4 ELFN1 ELL ELMO1 ELOVL2 ELOVL3 ELOVL5 EML6 EMP2 EMX1 EN1 EN2 ENDOD1 ENGASE ENO1 ENTPD3 ENTREP2 EP300 EP400 EPCAM EPDR1 EPG5 EPHA1 EPHA10 EPHA2 EPHA4 EPHB1 EPHB6 EPHX1 EPS15 ERC2 ERCC4 ERGIC1 ERI3 ERICH1 ERICH6B ERLIN2 ERN1 ERN2 ERRFI1 ESD ESPNL ESRP2 ESYT1 ESYT2 ESYT3 ETFRF1 ETS1 ETS2 EVL EVPL EVPLL EXD3 EXOC3 EXOC3L2 EXOSC2 EXOSC8 EXT1 EXTL3 F13A1 F2RL1 FA2H FAM107B FAM120B FAM149A FAM163A FAM169A FAM170B FAM184B FAM186A FAM194C FAM43A FAM50B FAM53A FAM53B FANCC FANCF FANK1 FAP FARP1 FARS2 FARSA FARSB FASTKD1 FAT1 FBLIM1 FBN1 FBN3 FBRSL1 FBXL14 FBXL16 FBXL18 FBXL19 FBXO11 FBXO17 FBXO2 FBXO34 FBXO36 FBXO42 FCER2 FCGBP FCN1 FCRLA FER1L6 FERD3L FERMT1 FEV FEZF2 FGD4 FGFBP1 FGR FHIP2B FHL3 FHOD3 FIGN FILIP1 FITM1 FKBP10 FKBP8 FLI1 FLII FLOT1 FLRT2 FLT1 FLVCR2 FMN1 FMN2 FNBP1 FNDC11 FOSL2 FOXA3 FOXF1 FOXI2 FOXJ2 FOXK1 FOXK2 FOXN1 FOXP1 FRG1 FRK FRMD4A FRMD4B FRYL FRZB FTMT FUT1 FUT5 FUZ FXR2 FYCO1 FZD4 GABARAPL1 GABARAPL2 GABRG3 GADD45GIP1 GAK GAL3ST2 GAL3ST3 GALNT11 GALNT17 GALNT18 GALNT2 GALNT6 GALNT9 GALNTL6 GAPDH GAPDHS GAREM1 GARIN1B GAS2 GATA5 GATA6 GATAD2A GBE1 GBGT1 GCLC GCSAML GDF2 GDF5 GDF6 GDPD4 GDPD5 GET4 GFOD1 GFPT1 GFRA3 GGA2 GGN GGT1 GHITM GIMAP5 GIMAP8 GIPC3 GJA3 GJA5 GJB2 GJB4 GJC2 GJC3 GLDN GLI2 GLI3 GLI4 GLIS1 GLP1R GLP2R GLS GLT1D1 GLT8D2 GLTP GMDS GNA11 GNA12 GNA14 GNA15 GNAQ GNB1L GNB2 GNB4 GNG11 GNG7 GNL1 GNL2 GOLGA3 GOT2 GP5 GP9 GPA33 GPC1 GPC2 GPC6 GPR12 GPR132 GPR135 GPR15 GPR150 GPR158 GPR160 GPR176 GPR26 GPR3 GPR6 GPR78 GREM2 GRHL2 GRHL3 GRID1 GRID2 GRIK3 GRIK4 GRIN2B GRIN2C GRIP2 GRK1 GRK5 GRM3 GRM4 GRM8 GRTP1 GSS GSTM5 GSTO2 GTPBP2 GUCA1A GUCA2A GUCA2B GUCY1B1 GUCY2D GULP1 GZF1 GZMB H2BC5 H3-4 H3C12 HABP4 HAMP HAPLN2 HAS1 HBG1 HBZ HCN1 HDAC3 HDAC4 HDGFL3 HEBP1 HECA HECTD1 HECTD3 HECTD4 HECW1 HEG1 HELB HELT HEPACAM HEPHL1 HERC1 HERC5 HEXD HGS HHIPL2 HIBADH HIC1 HIP1 HIP1R HLA-B HLA-DMA HLA-DOA HLA-DPA1 HLA-DPB1 HLA-DQB1 HLA-DQB2 HLA-E HLA-G HMGN4 HOMER1 HOXA4 HOXA5 HOXA6 HOXB3 HOXB4 HOXC10 HOXC11 HOXC12 HOXC13 HOXC4 HOXD10 HOXD11 HOXD3 HPS6 HRH2 HS3ST3B1 HS3ST4 HS3ST6 HSBP1 HSD17B14 HSD17B4 HSF2BP HSPA1B HSPA1L HSPG2 HTR1E HTR6 HTRA1 HTRA3 HYDIN IARS2 ICAM5 ICMT IDH2 IDNK IFIH1 IFITM1 IFNGR2 IFNL1 IFT140 IFT57 IGF1R IGF2BP3 IGF2R IGFL2 IGSF9B IKZF1 IL10 IL17B IL17RA IL20 IL27 IL27RA IL2RB ILDR1 ILKAP INAVA ING5 INHBC INPP5A INPP5B INTS1 INTS3 IPO13 IPO9 IPPK IQCH IQSEC1 IRF2 IRF4 IRF8 IRGC IRS2 ISG20L2 ISL1 ISM1 ITGA11 ITGA2 ITGA8 ITGAE ITGB2 ITGB3 ITGB5 ITLN1 ITPKB ITPR3 JAK2 JAK3 JAKMIP3 JAM3 JARID2 JAZF1 JMJD1C JMY JPH1 JPH2 JPH3 KANK3 KANK4 KATNAL2 KBTBD11 KBTBD2 KBTBD8 KCNB1 KCNB2 KCND2 KCNF1 KCNG2 KCNG4 KCNH4 KCNH7 KCNK12 KCNK18 KCNK3 KCNN1 KCNQ3 KCNS1 KCNS3 KCNT1 KCNT2 KDM4B KDM4E KDM5B KDM6B KDSR KEAP1 KERA KHDRBS2 KIAA0513 KIAA1217 KIAA1671 KIAA1755 KIF19 KIF26B KIF2C KIF3B KIF5C KIF6 KIFC1 KIRREL3 KL KLF1 KLF12 KLF14 KLF7 KLHDC4 KLHDC7A KLHDC8A KLHL2 KLHL26 KLHL29 KLHL3 KLHL30 KLHL38 KLHL6 KLK14 KLK4 KLKB1 KLRG2 KMT5C KNDC1 KPNA5 KRCC1 KRT15 KRT19 KRT23 KRT26 KRT33A KRT34 KRT37 KRT4 KRT77 KRT78 KRT8 KRTAP15-1 KRTAP2-4 KRTAP21-1 KRTAP4-7 KRTDAP KSR2 LAD1 LAG3 LAMA1 LAMB4 LAMP3 LAMP5 LAPTM4A LBP LCE4A LCP2 LDB1 LDLRAD3 LDLRAP1 LENG9 LEUTX LGALS3 LGALS4 LGALSL LGR4 LHB LHCGR LHFPL3 LHX1 LHX2 LHX9 LIAT1 LIF LIG1 LIMD1 LIMK1 LIMK2 LIPC LIPE LIPI LIPJ LMBRD1 LMF1 LMNB2 LMO1 LMOD1 LMOD2 LMTK1 LMTK2 LMX1A LNX1 LONP2 LONRF1 LOX LOXL2 LOXL4 LPAR3 LPCAT1 LPIN1 LPP LRGUK LRIG1 LRP1B LRP2 LRP3 LRP4 LRP5 LRPAP1 LRRC25 LRRC4B LRRC59 LRRC74A LRRC8E LRRFIP1 LRRK1 LRRN1 LRRN4 LSM11 LSM4 LTBP1 LTBR LTO1 LUC7L2 LY6G6C LY96 LYPD2 LYPD6 LYRM9 LYSMD3 LYZ LYZL2 LZTS2 MAB21L4 MACF1 MACIR MAFK MAGI2 MAGOH MAL2 MALL MALSU1 MAML3 MAN2A1 MAP2K1 MAP2K4 MAP3K1 MAP3K11 MAP3K6 MAP3K9 MAP7 MAP7D1 MAPK11 MAPK15 MAPK4 MAPK6 MAPK8IP2 MAPRE3 MARCHF1 MARCKS MARCO MAS1 MAST1 MAT1A MATN1 MB21D2 MBD3L1 MC3R MCAM MCF2L2 MCM2 MCM6 MCM9 MCUB MDC1 MDFI MDGA1 MDN1 MEAF6 MED21 MED27 MED4 MEF2D MEGF11 MEGF6 MEIOC MEP1A MEPE MEST METTL16 METTL21C METTL24 MEX3B MEX3C MFHAS1 MFN1 MGARP MGMT MICALL2 MICOS10 MIDN MIF MINAR1 MIS18BP1 MIXL1 MKLN1 MMP19 MMRN2 MORC1 MORN1 MOSMO MPHOSPH6 MPL MR1 MRC2 MREG MRGPRD MRM1 MRO MROH6 MRPL13 MRPL16 MRPL23 MRPL44 MRPS17 MRPS27 MRPS28 MRPS30 MRTFB MS4A5 MT1F MTA1 MTARC1 MTG1 MTG2 MTHFD1L MTMR7 MTRF1 MTSS2 MUC16 MUC2 MUC5B MUC6 MUCL3 MXD4 MXRA8 MYBPC2 MYBPC3 MYBPH MYBPHL MYC MYCBPAP MYH6 MYH7 MYH7B MYL7 MYO10 MYO16 MYO1A MYO1E MYO1F MYO1G MYO1H MYO7B MYOM2 MYSM1 MYT1L NAA50 NACC2 NADSYN1 NAGK NALCN NALF1 NANP NAP1L4 NAPA NAV1 NAV2 NAXD NBEA NBPF15 NCR3LG1 NDST4 NDUFA10 NDUFA5 NDUFAF1 NDUFC1 NDUFS4 NDUFS6 NECTIN3 NEK5 NELFE NEMF NEO1 NET1 NETO2 NEURL1 NEURL1B NEUROD4 NEUROG2 NFATC2 NFATC4 NFE2L1 NFE2L3 NFIA NFIB NFIX NFRKB NGF NHSL1 NID2 NINL NIPAL3 NKAIN2 NKD2 NKX2-4 NKX6-3 NLGN2 NME9 NMNAT3 NMS NOCT NOL10 NOL4 NOL7 NOS3 NOTCH2 NOTCH4 NOVA2 NPAS1 NPB NPBWR1 NPHP4 NPHS1 NPM3 NPR1 NPR3 NPS NPTX1 NR0B2 NR2C2 NR2E1 NRIP2 NRN1L NRROS NRSN2 NRXN3 NSMCE1 NSUN7 NT5E NTAN1 NTF3 NTHL1 NTM NTN1 NUAK1 NUB1 NUDT15 NUDT18 NUFIP2 NUP42 NUP93 NWD2 NXPH3 NXPH4 OBSL1 OCA2 OCEL1 OCSTAMP ODAD1 ODAD3 OLFM1 OLIG3 ONECUT1 ONECUT2 ONECUT3 OPCML OPLAH OR10C1 OR10H3 OR10S1 OR1B1 OR1S1 OR2D3 OR2H1 OR2L13 OR2V2 OR3A2 OR4K2 OR51I1 OR51M1 OR52B2 OR52W1 OR5A2 OR5P3 OR6X1 OR7C2 OR8D2 OR8D4 OR9A4 OR9Q1 OSER1 OSGEPL1 OSTF1 OSTM1 OTOP2 OVGP1 OVOL1 OXCT1 OXTR P2RX1 P4HB PABPC3 PACSIN1 PADI4 PADI6 PANK4 PAPOLG PARD3 PARD6B PARP12 PARP8 PARS2 PATE2 PATE3 PATJ PAX1 PBX1 PCBD1 PCBD2 PCDHB16 PCGF3 PCMTD1 PCNT PCNX2 PCSK2 PDE1B PDE1C PDE6A PDE7B PDGFRA PDGFRL PDRG1 PDX1 PDXDC1 PDXK PDZRN3 PDZRN4 PEBP4 PELI2 PEMT PERP PET117 PF4V1 PFDN4 PFKFB3 PFKFB4 PFKP PGAP4 PGBD1 PGD PGGT1B PGLYRP1 PGLYRP4 PGM1 PHAX PHF19 PHF20 PHGDH PHLDA2 PHLDB1 PHRF1 PI16 PIAS1 PIEZO1 PIEZO2 PIGH PIK3CB PIK3CD PIK3CG PIK3R5 PIMREG PINK1 PINX1 PIP PIP4K2A PIP5K1B PIRT PISD PITX3 PIWIL1 PKD1L1 PKD2L1 PKN3 PKNOX2 PLCB3 PLCD3 PLCH2 PLD2 PLEKHA7 PLEKHG1 PLEKHG2 PLEKHG3 PLEKHG4B PLEKHG7 PLEKHH1 PLEKHM3 PLEKHO1 PLEKHO2 PLIN5 PLK3 PLLP PLOD1 PLPBP PLVAP PLXDC2 PLXNA2 PLXNA4 PLXND1 PMF1 PMPCA PNLDC1 PNLIPRP2 PNLIPRP3 POC1B POLD1 POLE POLE2 POLQ POLR2E POM121L12 POMGNT2 PON1 PON3 POR POU2AF2 POU2F1 POU2F2 POU4F1 POU5F1B POU6F1 PPFIA3 PPFIA4 PPIC PPID PPIH PPM1D PPM1L PPP1R10 PPP1R11 PPP1R13B PPP1R14A PPP1R16B PPP1R26 PPP1R3E PPP1R9B PPP4R3A PPP6R1 PPTC7 PPY PRAG1 PRDM1 PRDM13 PRDM5 PRDM6 PRDM8 PREX1 PRICKLE2 PRKAG2 PRKCA PRKCG PRKCH PRKCQ PRKCZ PRMT9 PROCR PROKR2 PROZ PRPF40B PRPF6 PRPH PRR14 PRR14L PRR15L PRR35 PRR4 PRR5-ARHGAP8 PRR5L PRR7 PRRT1 PRSS1 PRSS27 PRSS38 PRSS54 PRTFDC1 PRTG PRUNE2 PSD2 PSD3 PSG2 PSMB11 PSMD6 PSMD7 PSPN PSTPIP2 PTCHD3 PTDSS2 PTGDR2 PTGDS PTGER4 PTGFRN PTPN14 PTPN21 PTPN23 PTPN9 PTPRE PTPRZ1 PTTG1IP PUS7 PVALB PWP2 PXDN PXDNL PXMP2 PXT1 PYGB QSER1 QTGAL QTMAN QTRT1 R3HDM4 R3HDML RAB15 RAB18 RAB19 RAB1B RAB20 RAB22A RAB36 RAB3A RAB3GAP2 RAB3IL1 RAB40C RAB6B RABIF RAD52 RADIL RAG1 RAI1 RAMP1 RAPGEF5 RAPGEFL1 RASA3 RASAL1 RASD1 RASGEF1C RASGRF2 RB1 RBBP8NL RBFA RBFOX3 RBM20 RBM43 RBM4B RBP4 RBP5 RCAN2 RCSD1 REC114 RECQL5 REEP6 REN REXO1 RFC1 RFC3 RFFL RFLNA RFLNB RFPL4B RFWD3 RFX7 RFX8 RFXAP RGL1 RGMB RGS14 RGS20 RHO RHOBTB3 RHOG RHOH RHOQ RILPL1 RIMS3 RIN1 RIN2 RIN3 RING1 RINL RIPK2 RIPPLY2 RMDN1 RMND5B RNF103 RNF114 RNF122 RNF141 RNF146 RNF166 RNF17 RNF175 RNF2 RNF220 RNF25 RNF32 RNF43 RNF44 RNPEPL1 ROBO1 ROBO4 ROPN1B ROR2 RORA RP1 RP9 RPA1 RPH3AL RPL22 RPL37A RPRD2 RPRM RPS10 RPS21 RPS26 RPS6KA2 RPS6KL1 RRP15 RSAD1 RSF1 RSL1D1 RSPH14 RTN4R RTP3 RTTN RUFY4 RUNX3 RXRA RXRB RYR2 RYR3 S100A11 S100A6 S1PR1 S1PR4 SACK1F SACK1H SAMD1 SAMD11 SAMTOR SANBR SAP25 SAP30 SASH1 SATB2 SCAND3 SCARB2 SCCPDH SCFD2 SCLY SCN10A SCNN1B SCRT2 SCTR SCUBE1 SCUBE3 SDAD1 SDCCAG8 SDHA SDHAF3 SDHB SDK1 SDR9C7 SELENOK SEMA4A SEMA5A SEMA5B SEMA6A SEMA6B SEPTIN4 SERGEF SERINC5 SERPINA11 SERPINA4 SERPINA5 SERPINB5 SERPINE3 SETD1B SETD3 SETD7 SETX SF3A2 SF3A3 SFXN3 SFXN4 SGCB SGIP1 SGTA SH2B2 SH2D7 SH3BP4 SH3BP5L SH3PXD2B SH3RF1 SH3RF3 SH3TC1 SHANK2 SHANK3 SHB SHC3 SHC4 SHISA9 SHQ1 SHROOM1 SIAH1 SIDT2 SIGLEC15 SIK1 SIK3 SIM2 SIPA1L1 SIPA1L2 SIRT4 SIRT6 SIRT7 SIT1 SIX1 SIX4 SKI SLAIN2 SLC11A1 SLC12A1 SLC12A7 SLC16A12 SLC16A14 SLC16A5 SLC16A8 SLC16A9 SLC17A4 SLC17A6 SLC18B1 SLC1A1 SLC1A2 SLC20A2 SLC22A14 SLC22A2 SLC24A3 SLC25A2 SLC25A22 SLC25A28 SLC25A30 SLC25A33 SLC25A44 SLC25A46 SLC25A47 SLC27A4 SLC29A2 SLC2A1 SLC2A5 SLC2A7 SLC30A4 SLC32A1 SLC33A1 SLC34A2 SLC35B2 SLC35B4 SLC35D3 SLC35D4 SLC35E1 SLC35E3 SLC35F1 SLC35F2 SLC36A4 SLC38A3 SLC41A3 SLC43A2 SLC44A4 SLC44A5 SLC45A1 SLC45A3 SLC45A4 SLC4A5 SLC5A11 SLC60A1 SLC6A1 SLC6A12 SLC6A18 SLC6A19 SLC6A3 SLC71A2 SLC7A13 SLC7A14 SLC7A5 SLC8A2 SLC9A2 SLC9A3 SLFN12L SLIT1 SLIT3 SLITRK3 SMARCA5 SMC3 SMIM11 SMO SMPD3 SMPDL3A SMU1 SMYD1 SMYD4 SMYD5 SNAP47 SND1 SNRNP200 SNTG2 SNX10 SNX19 SNX27 SNX29 SNX32 SOAT1 SOCS2 SOCS3 SOD3 SOFU1 SOHLH2 SORBS2 SORCS2 SORCS3 SORL1 SOX12 SOX14 SOX5 SP2 SPAG5 SPARC SPART SPATA16 SPATA18 SPATS1 SPDYC SPEF2 SPEG SPEM2 SPEN SPIDR SPMIP10 SPNS3 SPPL2A SPPL3 SPR SPRED3 SPRR2B SPSB1 SPTB SPTLC2 SPTLC3 SRGN SRP68 SRRM4 SRSF12 SRSF6 SRSF8 SSBP2 SSH2 SSR3 SST SSTR3 SSU72 ST14 ST18 ST3GAL2 ST3GAL5 ST3GAL6 ST6GALNAC5 ST8SIA2 STAC STAM STARD4 STARD9 STAT4 STAT5B STC1 STIMATE STK10 STK11 STK17B STK25 STK32C STK38 STMN2 STOX2 STX1B STX7 STYXL1 SUCLG1 SUSD6 SV2C SVIP SWAP70 SYCE1 SYCN SYCP2L SYDE1 SYN3 SYNGAP1 SYNJ2 SYT6 SYT8 TAC3 TACC1 TACO1 TACSTD2 TADA2B TAF10 TAF4 TAFA1 TANC2 TAOK1 TAPT1 TARS2 TAS2R39 TASOR2 TBC1D1 TBC1D10B TBC1D16 TBC1D2 TBC1D21 TBC1D22A TBC1D22B TBC1D4 TBCD TBKBP1 TBL1XR1 TBPL1 TBR1 TBX10 TBX15 TBX18 TBX2 TCEA3 TCERG1L TCF7L1 TCHHL1 TEAD1 TEKT3 TEKT5 TENM2 TENM4 TENT4A TET3 TEX101 TEX26 TF TFAP2B TFAP2E TFR2 TG TGOLN2 THBS1 THBS2 THEM4 THOC1 THRSP THY1 TIAM2 TIMM23 TIMP2 TINAGL1 TIPE3 TIPIN TJP3 TLE2 TLL1 TLN2 TLR5 TLR6 TM4SF20 TM4SF5 TM9SF3 TMCC2 TMCO1 TMCO4 TMCO6 TMED10 TMED2 TMED3 TMEFF2 TMEM101 TMEM106A TMEM117 TMEM126A TMEM131 TMEM140 TMEM150B TMEM160 TMEM161A TMEM161B TMEM163 TMEM168 TMEM184A TMEM233 TMEM260 TMEM263 TMEM268 TMEM273 TMEM37 TMEM40 TMEM42 TMEM63A TMEM95 TMPRSS13 TMPRSS5 TMSB10 TMX3 TNF TNFRSF10C TNKS TNKS2 TNN TNRC18 TNS1 TNS3 TNXB TOP1MT TOP6BL TOR1AIP1 TP53BP1 TP53RK TP73 TPH2 TPM3 TRABD TRANK1 TRAPPC12 TRAPPC8 TREML2 TRHDE TRIB1 TRIL TRIM15 TRIM2 TRIM26 TRIM27 TRIM31 TRIM38 TRIM40 TRIM42 TRIM44 TRIM52 TRIM56 TRIM59 TRIM62 TRIM72 TRIO TRIP12 TRPM1 TRPM5 TRPS1 TRPV3 TRPV6 TRRAP TSBP1 TSG101 TSKU TSNARE1 TSPAN10 TSPAN13 TSPAN18 TSPAN5 TSPEAR TSTD2 TTBK1 TTC12 TTC17 TTC24 TTC32 TTC33 TTC39C TTC7B TTC9 TTC9C TTF2 TTLL10 TTLL6 TTPA TTYH3 TUBA4B TUBB TUBB2A TULP1 TUSC2 TVP23B TWSG1 TXN2 TXNDC12 TXNRD2 TYW1 UBALD2 UBC UBE2E2 UBL4B UBQLN3 UBQLNL UBR2 UBR4 UCK2 UCN2 UCP1 UCP2 UGT8 UMPS UNC13A UNC5B UNK UPF1 UPK1B UQCC4 UQCC6 USE1 USH1G USO1 USP10 USP2 USP22 USP28 USP49 UST UTP11 UTRN UVSSA VAMP5 VANGL2 VDAC1 VEGFB VIPR2 VIT VNN1 VPS26C VPS52 VPS72 VRTN VSTM2B VSTM4 VWA5B2 VWC2 VWF WAPL WASF3 WBP2 WDFY1 WDFY4 WDR18 WDR27 WDR86 WDR88 WDR90 WFDC2 WFDC3 WFIKKN2 WIPF1 WNK4 WNT10A WNT11 WNT4 WNT5A WNT5B WNT7A WNT9A WRAP73 WSB2 WSCD1 WTAP WWC2 WWP1 XDH XKR4 XKR5 XKR6 XYLB XYLT2 YIPF1 YJEFN3 YPEL1 YPEL4 YY1 ZBTB17 ZBTB38 ZBTB44 ZBTB9 ZC3H12C ZC3H18 ZC3H4 ZC3HC1 ZCCHC14 ZCCHC24 ZCCHC8 ZDHHC11 ZDHHC21 ZFAND2A ZFAND2B ZFAND3 ZFP2 ZFP42 ZFP57 ZFPM1 ZFYVE28 ZG16 ZG16B ZIC1 ZIC5 ZKSCAN1 ZMIZ1 ZMYND10 ZNF10 ZNF136 ZNF140 ZNF25 ZNF277 ZNF280A ZNF287 ZNF311 ZNF317 ZNF341 ZNF395 ZNF408 ZNF423 ZNF440 ZNF442 ZNF454 ZNF462 ZNF469 ZNF492 ZNF496 ZNF497 ZNF514 ZNF516 ZNF521 ZNF525 ZNF526 ZNF530 ZNF544 ZNF554 ZNF560 ZNF561 ZNF567 ZNF570 ZNF585B ZNF608 ZNF615 ZNF622 ZNF625 ZNF665 ZNF689 ZNF69 ZNF71 ZNF710 ZNF714 ZNF737 ZNF782 ZNF787 ZNF8 ZNF814 ZNF823 ZNHIT2 ZNRF3 ZP1 ZSCAN10 ZSCAN22 ZSWIM6

Column: 13148_2019_678_MOESM7_ESM.xlsx-TS6_BS-DMPs_meta-analysis-Unnamed_23
Genes (183): AAMP AASDHPPT ABCG8 ACADVL ACBD4 ADAMTS4 ANG ANKMY2 AQP7 ARSG ASB3 ASPN ATF5 ATG12 BAP1 BRIX1 BTBD19 BTBD6 BTD C11orf68 C12orf60 C17orf100 C2CD4D CACNA2D4 CARF CCDC50 CCDC82 CCT6B CDC26 CDC40 CDH23 CDIPT CEP126 CFL1 CLCN6 CORO7 CORT CRIPT CRNKL1 DCLRE1A DCUN1D3 DEAF1 DEPDC4 DNAI4 DNASE2B DPM1 DTX3L EIF4A2 ENO2 EPM2AIP1 EPN3 EVC FAM24B FASTKD3 FBXO2 FBXO48 FDX2 FERRY3 FKBP6 GABRA5 GGT7 GNG3 GPC2 GTF2E1 HDDC3 HMBOX1 IGFBP6 IGHMBP2 INSYN2A IPO4 IRGQ KCTD20 KDM7A KIAA0753 L3MBTL2 LAT LEPROT LIME1 LIPM LMBRD2 LMNTD2 LPXN LRRC17 LRRC61 METTL3 METTL4 MMACHC MYD88 MYO1E NACC1 NAV2 NBEA NCDN NIT1 NKAIN4 NOC4L NPAT NSMCE2 NTRK1 ORAI3 P2RY14 PCDHA1 PCDHAC2 PCDHGA4 PCDHGA6 PCDHGC3 PCNA PDAP1 PDCD4 PDE3B PDIA2 PDZD7 PEG10 PEX11A PEX11B PEX3 PGC PHETA2 PHOSPHO2 PKD2L2 PKIB PLEKHG5 PPAN PPP1R10 PRCP PRRT1 PSMA7 PSMD13 QTRT2 RAB11FIP2 RAD17 RALGPS1 RBPJL RIOX1 RNF32 RPS18 RPS6KB1 RTN4IP1 RUNX2 SETD1A SKA3 SKIC3 SLC25A32 SLC26A1 SLCO4A1 SNW1 SRPRA SSC4D STK36 STRA6 TADA3 TAP1 TATDN3 TBC1D17 TEAD2 TERF2IP THNSL1 TMED7 TMEM204 TMEM60 TMEM62 TMEM87A TPR TRAPPC6A TRIM15 TRIM34 TRIM39 TRMT5 TRPT1 TTC19 TTC21A U2AF2 UGT1A6 USP20 VPS37A VSIR WDR25 WDR3 WDR46 ZDHHC6 ZFYVE19 ZMYND12 ZNF22

Column: 13148_2019_678_MOESM7_ESM.xlsx-TS6_BS-DMPs_meta-analysis-Unnamed_28
Genes (6): PCDHA1 PCDHA12 PCDHGA1 PCDHGA12 UGT1A10 UGT1A8

Column: 13148_2019_678_MOESM7_ESM.xlsx-TS6_BS-DMPs_meta-analysis-Unnamed_33
Genes (7): PCDHA4 PCDHA6 PCDHGA11 PCDHGA8 PCDHGB1 UGT1A4 UGT1A9

Column: 13148_2019_678_MOESM7_ESM.xlsx-TS6_BS-DMPs_meta-analysis-Unnamed_38
Genes (6): PCDHA10 PCDHA3 PCDHGA11 PCDHGA3 PCDHGA5 UGT1A6

Column: 13148_2019_678_MOESM7_ESM.xlsx-TS6_BS-DMPs_meta-analysis-Unnamed_43
Genes (6): PCDHA4 PCDHGA4 PCDHGA9 PCDHGB1 UGT1A7 UGT1A9

Column: 13148_2019_678_MOESM7_ESM.xlsx-TS6_BS-DMPs_meta-analysis-Unnamed_48
Genes (5): PCDHA11 PCDHGA1 PCDHGB4 UGT1A7 UGT1A8

Column: 13148_2019_678_MOESM7_ESM.xlsx-TS6_BS-DMPs_meta-analysis-Unnamed_58
Genes (5): PCDHA6 PCDHGA2 PCDHGB6 PCDHGC4 UGT1A3

Column: 13148_2019_678_MOESM3_ESM.xlsx-TS2_BS-DMPs_cohort_1-Unnamed_13
Caption: axis and GLU proportions (the most prominent neuronal subtype within our samples), we detected 1**3**  Table S2. BS-DMPs (cohort 1, P-value <0.001). (XLSX 197 kb)
Genes (256): ACOT6 ADARB2 AGPAT4 AK1 ANGEL1 ANGPTL5 ANKRD13B ANKRD30A ANKRD34B ANKRD42 ANXA5 ARID5B ARMC9 ARMH4 ARVCF ATP9A BRD3 C1QTNF12 C4orf51 CABCOCO1 CACNG2 CAPN15 CAPS2 CBLN2 CBX4 CCDC146 CCDC18 CCDC63 CCDC88B CCNB1 CCR4 CD28 CD300E CDH13 CDK15 CEP128 CFAP65 CHL1 CHST11 CHST3 CLDN8 CLMP CLPS CNTNAP3 COL23A1 COL3A1 COMMD10 COPS7B COX17 CPEB4 CREB5 CRTAC1 CST8 CUX2 CYP1A1 DAB1 DEPTOR DIDO1 DIRAS3 DKK2 DLG5 DLGAP2 DLL1 DNAH17 DNAJC17 DOCK2 DPYD DSEL EIF4A3 EPHX2 EPS15 ERICH1 ESRRB EXOC3L2 EXOC6B EXT1 FAM171A1 FAM174A FAM53A FAM8A1 FARP1 FAT4 FBXO48 FBXW10B GADL1 GALNTL6 GAPDH GFPT2 GLB1L3 GLIS1 GNAT3 GNS GPC6 GPR15 GRHL2 GRK5 GSTT1 GSTT4 HDGFL3 HEG1 HERC2 HLA-DPA1 HLA-DRB1 HLA-DRB5 HNRNPA0 HSD17B8 HSF5 HSPG2 IFIT1 IFNA13 IL17RD IL20RB INPP5A INSM1 ITGAE KCNJ6 KCNK1 KHDC1L KIAA1217 KIF26A KLF16 KRTAP13-1 KRTAP13-2 LCE1C LCK LGALS1 LIN28B LIPC LMCD1 LOC391322 LOXL2 LRIT2 LRRC7 MACROD1 MAFK MAN1B1 MAP2K6 MCTP1 MED1 MED12L MEGF6 MEIS1 MEP1B MGMT MTLN MUC5B MYH15 MYLIP MYOM2 NES NEURL1 NEUROD6 NHSL3 NMU NOTCH2 NPEPL1 NPY2R NTF3 NUAK1 NUP214 NWD2 NXN NXPH1 OAT OBP2A OBSCN OBSL1 OLFML2A OR2A5 OR4D10 PARD3 PARM1 PAXX PDE12 PEBP4 PERM1 PGCKA1 PGR PIBF1 PIP4K2A PIWIL1 PKDCC PLCH2 PLEKHA1 PLK2 PPP1R16B PPP5C PRELID3B PRKCZ PRSS22 PSMD1 PTPRE RADIL RBFOX3 REL RFTN1 RHEB RINT1 RMI2 RNF126 RPL26 SCAF11 SCNN1G SCPEP1 SEC23A SEC24D SEMA3C SGTA SIM1 SIPA1L1 SLC18B1 SLC25A15 SLC25A29 SLC2A1 SLC6A19 SLC9A3 SLIT3 SMG1 SNED1 SORBS3 SPSB1 SSH1 STK17B SUN2 SYNDIG1L TAOK1 TENM2 TFAP2E TLR6 TMEM128 TMEM196 TRPM1 TSBP1 TSPAN8 TSSC4 TTYH2 TUBB TWIST2 UBE3C URAD UVSSA VWA7 VWDE WDR86 WDR87 WNT16 WNT5A WSCD2 XKR5 YES1 YIF1A ZCCHC24 ZFHX3 ZNF469 ZNF532 ZNF585B

Column: 13148_2019_678_MOESM3_ESM.xlsx-TS2_BS-DMPs_cohort_1-Unnamed_20
Caption: axis and GLU proportions (the most prominent neuronal subtype within our samples), we detected 1**3**  Table S2. BS-DMPs (cohort 1, P-value <0.001). (XLSX 197 kb)
Genes (403): ABCC5 ABR ADAM15 ADARB2 ADD3 ADGRF3 AGPAT4 AHNAK AK1 AK9 ALDH4A1 ANGEL1 ANGPTL5 ANKRD13B ANKRD17 ANKRD30A ANKRD34B ANKRD42 ANXA5 APLNR APOD ARID5B ARMC9 ARMH4 ARVCF ASAP2 ASB4 ASCC2 ATF3 ATP6V0A1 ATP8A1 ATP9A BIRC5 BRD2 BRD3 BRIX1 BRMS1L BZW2 C11orf58 C1QTNF12 C4orf51 CABCOCO1 CACNA1A CACNA1G CACNG2 CADM2 CALD1 CAPN15 CAPS2 CASP6 CASTOR1 CASZ1 CBLN2 CBX4 CCDC102B CCDC146 CCDC18 CCDC7 CCDC88B CCNB1 CD28 CD96 CDH13 CDK15 CEBPZ CENPN CFAP184 CFAP65 CHL1 CHST11 CHST3 CLPS CNTNAP3 COL23A1 COL3A1 COLEC11 COMMD10 COPS7A COPS7B COX17 CPA6 CPEB4 CREB5 CRTAC1 CSMD3 CSNK1G3 CTBP1 CTSB CTTN CUX1 CUX2 CYB5A CYP39A1 CYP51A1 DAB1 DDO DDX28 DGKA DHX30 DIDO1 DIRAS3 DKK2 DLAT DLC1 DLG2 DLG5 DLGAP2 DLL1 DNAH17 DNAJC17 DNAJC28 DOCK2 DPYD DSC3 DSEL DTNA DYRK1B EFNA1 EIF2B4 EIF4A3 EIF4E ELMOD3 ELP2 EPHX2 EPS15 ERICH1 ESRRB EXO1 EXOC3L2 EXOC6B EXT1 EYA3 EYA4 FAAP20 FAM171A1 FAM174A FAM53A FAM8A1 FARP1 FAT4 FBXO48 FBXW10B FGF12 FRAS1 GADL1 GALNTL6 GANC GAPDH GATAD2B GFPT2 GLB1L3 GLIS1 GNAS GNAT3 GNS GPC6 GRHL2 GRK5 GSTM1 GSTM3 GSTT1 H2BC12 HDGFL3 HEG1 HERC2 HEXA HLA-DPA1 HLA-DRB1 HLA-DRB5 HNRNPA0 HNRNPC HNRNPD HNRNPR HOOK2 HPN HSD17B8 HSF5 HSPD1 HSPG2 IER2 IFIT1 IGDCC3 IKZF5 IL17RD IL20RB INPP5A INSC INSM1 IRAK3 ITGAE ITIH5 JMJD6 JPH4 JRK KCNK1 KCNQ1 KDM2B KHDC1L KIAA1217 KIF13A KIF25 KIF26A KIRREL3 KLF16 LAMB4 LCE1C LCK LCLAT1 LDB3 LGALS1 LIPC LMCD1 LOC391322 LOXL2 LRRC7 LRRC8D LRWD1 MACROD1 MAD1L1 MAEA MAFK MAN1B1 MAP2K6 MBLAC2 MBNL1 MCM6 MCTP1 MED1 MED12L MEGF6 MEIS1 MEP1B MEPCE METTL4 MEX3C MGMT MIB2 MOGS MPIG6B MRGPRF MRPS7 MSR1 MUC4 MUC5B MYH15 MYL12B MYLIP MYOM2 N4BP2L2 NAP1L1 NCEH1 NCOA4 NES NEURL1 NEUROD6 NF1 NHSL3 NIPSNAP3B NMU NOTCH2 NPEPL1 NRGN NUAK1 NUDT21 NUP214 NXN NXPH1 OAT OBP2A OBSCN OBSL1 OLFML2A OPRM1 OR12D3 PAQR6 PARD3 PARD3B PARM1 PAX8 PAXX PCBP3 PCDH9 PDE12 PDE4B PEBP4 PGCKA1 PGR PHF14 PIBF1 PIP4K2A PIWIL1 PKDCC PLCH2 PLEKHA1 PLK2 PPP1R16B PPP5C PPT2 PRC1 PRDM16 PRDM2 PRELID3B PRKCZ PRKG1 PRKN PRKRA PSMD1 PTBP1 PTGES2 PTPDC1 PTPRE PTPRN2 RABEP2 RADIL RASGRP2 RASSF8 RBMS3 REL RETREG3 RFTN1 RHEB RINT1 RNF126 RPL26 RPL31 RPTOR SAMD4A SCNN1G SCPEP1 SCUBE2 SEC23A SEC24D SEMA3C SEPSECS SETD3 SGTA SIM1 SIM2 SIPA1L1 SLC25A15 SLC25A29 SLC2A1 SLC39A11 SLC6A19 SLC9A3 SLIT3 SMG1 SNED1 SORBS3 SOX2 SPATA13 SPSB1 SREBF1 SS18 SSH1 STARD13 STIL STK17B SYTL2 TAOK1 TBXAS1 TFAP2E TFEB TINF2 TLR6 TMEM108 TMEM128 TMEM196 TNIP3 TOMM5 TRAPPC1 TRIM55 TRPM1 TSBP1 TSPAN8 TSPYL1 TSSC4 TTYH2 TUBB TYW3 UBE3C UFD1 VMA12 VPS13B VPS53 VWDE WDR86 WDR87 WHR1 WNT16 WNT5A WSCD2 XKR5 YES1 YIF1A ZCCHC24 ZFHX3 ZNF207 ZNF469 ZNF532 ZNF544 ZNF585B ZNF766
